Source: Rummagene, which extracts columns of genes from supplementary tables. Genes are given as human symbols even where the study used another organism, and not in the table's order.

Genes (1810): A2M, A2ML1, A4GALT, AARD, ABCA13, ABCA4, ABCA7, ABCC11, ABCC2, ABCC3, ABCC5, ABCC8, ABCG1, ABCG2, ABHD12B, ABHD14A, ABHD6, ABLIM3, ACKR2, ACKR3, ACOT7, ACRBP, ACSBG1, ACSL5, ACSM3, ACSS3, ACTA2, ACTG2, ACY3, ADA2, ADAMTS1, ADAMTS17, ADAMTS2, ADAMTS7, ADAMTS9, ADAMTSL3, ADAMTSL4, ADAMTSL5, ADCY1, ADCY2, ADCY5, ADD2, ADGRB1, ADGRB2, ADGRD1, ADGRE2, ADGRF1, ADGRF5, ADH1C, ADHFE1, ADRA2C, ADRB1, AEBP1, AFAP1L2, AFF3, AGR3, AGTRAP, AGXT, AHNAK2, AIF1L, AIFM3, AJAP1, AK7, AKNA, AKR1B1, AKR1B10, AKR1C1, AKR1C2, AKR7A3, ALDH1A1, ALDH1L1, ALDH1L2, ALDH2, ALDH3A1, ALDH3B1, ALDH3B2, ALDH8A1, ALOX15, ALOX15B, ALPL, ALS2CL, ALX4, AMH, AMPD3, ANGPTL4, ANGPTL7, ANK2, ANKRD22, ANKRD35, ANKRD36C, ANKRD37, ANKRD65, ANKS1B, ANO1, ANO3, ANO7, ANP32E, ANPEP, ANTXR1, ANXA1, ANXA8, AOC1, AP3B2, APBB1, APCDD1, APOB, APOBEC3C, APOD, APOE, APOL1, APOO, AQP1, AQP3, AQP5, AR, ARC, AREG, ARG2, ARHGAP22, ARHGAP26, ARHGAP29, ARHGAP31, ARHGAP4, ARHGAP40, ARHGAP44, ARHGAP8, ARHGDIG, ARHGEF19, ARHGEF2, ARHGEF25, ARHGEF38, ARHGEF6, ARID5A, ARL10, ARMCX1, ARNT2, ARSJ, ART3, ASIC3, ASPNAT, ASPRV1, ASTN2, ATF3, ATG5, ATG9B, ATOH8, ATP10B, ATP13A4, ATP13A5, ATP1A3, ATP2A3, ATP6V1B1, ATP7B, ATP8A1, ATP8B2, ATP8B4, AURKB, AVIL, AVPI1, B3GALNT1, B3GAT1, B3GNT6, B4GALNT2, B4GALNT3, B4GALNT4, BACH1, BAIAP3, BAMBI, BARX2, BASP1, BATF, BCAR3, BCAS1, BCAT1, BCKDHB, BCL11A, BCL11B, BEND7, BFSP1, BGN, BHLHE41, BICC1, BIN2, BIRC3, BMP3, BMP4, BMP7, BMPER, BMPR1B, BNC1, BNIPL, BOC, BPIFA1, BPIFB1, BPIFB2, BRCA1, BRINP3, BRSK1, BRSK2, BSN, BST2, BTN2A2, C11orf86, C14orf132, C1QL3, C1QL4, C1QTNF1, C1R, C20orf204, C22orf23, C2CD4A, C2orf72, C3, C5orf34, C5orf46, CA12, CA2, CA8, CA9, CABP4, CABP7, CACNA1B, CACNA1C, CACNA1H, CACNA1I, CACNA2D1, CACNG4, CADM1, CADPS2, CALML5, CALN1, CAMK2B, CAMKK1, CAPN13, CAPN6, CAPN8, CAPN9, CARD16, CARD9, CARMIL2, CASP10, CASP14, CASP4, CATSPERG, CAV1, CAVIN1, CAVIN3, CBR1, CBS, CCDC136, CCDC17, CCDC3, CCDC69, CCDC74A, CCDC78, CCDC8, CCL20, CCL22, CCL28, CCN2, CCND2, CCNJL, CCR7, CCT6B, CD109, CD14, CD163L1, CD200, CD22, CD24, CD36, CD55, CD74, CD83, CD96, CD99L2, CDCP1, CDH11, CDH13, CDH17, CDH2, CDH26, CDH3, CDHR1, CDK12, CDKAL1, CDKN2B, CDO1, CDYL2, CEACAM1, CEACAM5, CEACAM6, CEBPA, CECR2, CEL, CELF2, CELSR3, CEMIP, CEP15, CEP44, CES1, CES3, CES4A, CFAP70, CFH, CFTR, CGAS, CGREF1, CHAD, CHADL, CHD5, CHGB, CHI3L1, CHI3L2, CHIC2, CHN1, CHPF, CHRM3, CHRNB1, CHRNB2, CHST1, CHST10, CHST11, CHST2, CHST9, CIART, CIMAP1B, CITED4, CLCA2, CLCA4, CLDN1, CLDN10, CLDN3, CLDN8, CLDN9, CLEC11A, CLGN, CLIC3, CLIC6, CLIP4, CLU, CMIP, CMPK2, CMTM3, CMYA5, CNN1, CNN3, CNTFR, CNTN1, COL10A1, COL11A1, COL12A1, COL16A1, COL17A1, COL1A1, COL1A2, COL22A1, COL26A1, COL27A1, COL28A1, COL2A1, COL3A1, COL4A1, COL4A2, COL4A5, COL4A6, COL5A1, COL5A2, COL5A3, COL6A1, COL6A2, COL7A1, COL8A1, COL8A2, COL9A1, COL9A2, COL9A3, COLEC12, COTL1, COXFA4L2, COXFA4L3, CP, CPA4, CPAMD8, CPE, CPLX1, CPM, CPNE7, CPNE8, CPQ, CPS1, CPVL, CRABP1, CRACD, CREB3L1, CRISP3, CRISPLD1, CRLF1, CRNN, CRTAC1, CRYAB, CRYM, CSAG1, CSGALNACT1, CSPG4, CSRP2, CST2, CST3, CST5, CSTA, CT83, CTH, CTHRC1, CTSS, CTXN1, CUEDC1, CXCL1, CXCL11, CXCL14, CXCL16, CXCL17, CXCL2, CXCL8, CXCR4, CYB5R2, CYBA, CYBRD1, CYFIP2, CYP1A1, CYP26B1, CYP27A1, CYP2B6, CYP2S1, CYP4F11, CYP4F12, CYP4X1, CYP4Z1, CYRIA, DAB2, DACT2, DAPK2, DCBLD2, DCD, DCHS1, DDR2, DDX3Y, DEFB1, DEGS2, DENND2A, DHRS2, DHRS3, DHRS9, DIO1, DIRAS1, DIRAS3, DISP2, DKK1, DKK3, DLG4, DLK1, DLX1, DLX2, DLX3, DLX5, DMBT1, DNAH2, DNAH5, DNAJC22, DNALI1, DNER, DOC2A, DOCK11, DOCK3, DOCK8, DOK7, DPY19L2, DPYD, DPYSL3, DPYSL5, DRC11, DSC2, DSC3, DSCC1, DSG3, DTNA, DTX1, DUOX2, DUSP1, DUSP10, DUSP4, DUSP5, DUSP6, DYNC1I1, DYSF, EBF3, ECEL1, ECM1, EDA2R, EDARADD, EDIL3, EDN1, EDN2, EDNRB, EEF1A2, EEIG1, EFEMP1, EFEMP2, EFHD1, EFNB3, EFR3B, EGF, EGFL7, EGLN3, EGR2, EGR3, EHD2, EHD3, ELAPOR1, ELAPOR2, ELF5, ELMO1, ELN, EMID1, EMILIN3, EMP1, EMP3, EN1, ENO2, ENO3, ENPEP, ENTPD2, ENTPD5, ENTPD8, ENTREP1, EPB41L2, EPB41L3, EPDR1, EPHA10, EPHA2, EPHA4, EPHA7, EPHB1, EPHB2, EPHB3, EPHX2, EPHX3, ERBB2, ERBB4, ERN2, ERP27, ERV3-1, ERVH48-1, ERVMER34-1, ESAM, ESPL1, ESR1, ESYT3, ETS1, ETS2, ETV5, EVA1C, EXTL1, EYA2, F2R, FA2H, FABP4, FABP7, FADS2, FAM107A, FAM110B, FAM171A1, FAM171A2, FAM178B, FAM20C, FAM222A, FAM3D, FAM43A, FAM9C, FAR2, FAS, FAT2, FBLIM1, FBLN1, FBN1, FBN2, FBN3, FBP1, FBXL16, FBXO17, FBXO2, FBXO32, FBXO8, FCGRT, FDCSP, FERMT1, FERMT2, FEZ1, FGF7, FGFBP1, FGFBP2, FGFR1, FGFR2, FGFR3, FGFR4, FHDC1, FHL1, FHOD3, FIBCD1, FIP1L1, FJX1, FKBP10, FKBP11, FKBP2, FLNC, FLRT2, FLRT3, FMO2, FMO5, FMOD, FN1, FNDC1, FNDC10, FNDC4, FOLR1, FOS, FOSB, FOXA3, FOXC1, FOXJ1, FOXO3, FOXQ1, FRAS1, FRMD3, FRMD4A, FRMD6, FRMD8, FRMPD3, FRY, FRZB, FST, FSTL1, FSTL3, FSTL4, FTH1, FUT3, FUT6, FXYD3, FXYD6, FYB1, FZD10, FZD7, FZD8, FZD9, G0S2, GAB2, GABRA3, GABRB3, GABRE, GABRP, GADD45G, GAL, GALM, GALNT10, GALNT12, GALNT14, GALNT5, GALNT6, GAREM2, GAS1, GAS6, GAS7, GASK1A, GASK1B, GATA2, GATA3, GBP1, GCNT1, GCNT3, GDF15, GEM, GFPT1, GFRA3, GGT1, GHR, GJA1, GJB1, GJB2, GJB6, GLDC, GLDN, GLIPR2, GLIS3, GLP1R, GLUL, GLYATL2, GM2A, GNA15, GNAO1, GNAZ, GNG2, GNG4, GNG7, GNLY, GOLGA7B, GPC1, GPC2, GPC3, GPC4, GPC6, GPCPD1, GPM6B, GPNMB, GPR12, GPR160, GPR176, GPR27, GPR37, GPR87, GPRC5A, GPRC5B, GPRC5C, GPRIN1, GPX2, GPX3, GPX7, GRAMD1B, GRB7, GREP1, GRIK3, GRIN1, GRIN2C, GRIN2D, GSDMA, GSDMB, GSDMC, GSDME, GSPT2, GSTM2, GSTM3, GTPBP2, GULP1, GYPC, H1-2, H2BC12, HAGHL, HAL, HAPLN1, HAPLN3, HAS2, HAS3, HBEGF, HCAR1, HCAR2, HCLS1, HCN2, HEG1, HEPH, HERC6, HEY1, HHIPL2, HIF3A, HK2, HLA-A, HLA-B, HLA-C, HLF, HMCN1, HMCN2, HMGCS1, HMGCS2, HMOX1, HOXA11, HOXA13, HOXA3, HOXA9, HOXB13, HOXB2, HOXB3, HOXB4, HOXB5, HOXB6, HOXB8, HOXB9, HOXC11, HOXC12, HOXC4, HOXD13, HPDL, HPGD, HPN, HR, HRCT1, HRK, HS3ST1, HS3ST3B1, HS6ST2, HSD17B11, HSD17B2, HSD3B7, HSH2D, HSPA12A, HSPA2, HSPA4L, HSPB6, HSPB8, HSPG2, HTN3, HTRA1, HUNK, HYAL1, ICAM1, ICAM5, ID1, ID3, ID4, IFI27, IFI6, IFIT1, IFITM1, IFITM10, IFITM2, IGDCC4, IGF2, IGF2BP3, IGFBP3, IGFBP4, IGFBP5, IGFBP6, IGFBP7, IGSF9B, IKZF3, IL11RA, IL12RB2, IL17RB, IL17RD, IL18, IL1A, IL1RN, IL20RB, IL2RG, IL6, IL6R, INA, INHBA, INPP5D, INSM1, IP6K3, IPCEF1, IQCN, IQGAP3, IRAK2, IRAK3, IRS2, IRX1, IRX4, IRX6, ISG15, ISM1, ITGA10, ITGA7, ITGA9, ITGB2, ITGB6, ITM2A, ITPRID1, IYD, JADE2, JAM3, JPH3, KALRN, KANK4, KCNC3, KCND1, KCNH2, KCNH8, KCNIP3, KCNJ12, KCNK3, KCNK5, KCNMA1, KCNMB1, KCNQ1, KCNS3, KCP, KCTD12, KDELR3, KDR, KIAA0319, KIAA1755, KIF12, KIF16B, KIF1A, KIF21B, KIF26A, KIF3C, KIRREL1, KIT, KITLG, KLF12, KLF2, KLF4, KLHDC8A, KLK11, KLK5, KREMEN2, KRT10, KRT13, KRT14, KRT15, KRT16, KRT17, KRT4, KRT5, KRT6A, KRT75, KRT81, KRT86, KRTCAP3, KSR1, KSR2, KYNU, L1CAM, L1TD1, L3MBTL4, LAMA1, LAMA2, LAMA3, LAMA4, LAMB1, LAMC2, LAMP3, LARP6, LCN2, LCP1, LDHD, LDLRAD4, LEF1, LEFTY1, LFNG, LGALS1, LGALS3BP, LGALS7, LGALS7B, LGALS9, LGI2, LGR6, LHFPL2, LHFPL4, LHX6, LHX8, LIF, LIFR, LIMD2, LIMS2, LINGO1, LIPH, LMO3, LMO4, LMX1B, LNX1, LONRF2, LOX, LOXL1, LOXL2, LOXL4, LPAR1, LRG1, LRP2, LRP4, LRRC31, LRRC8C, LRRN1, LSP1, LTBP2, LTF, LUM, LXN, LY6D, LY6K, LYNX1, LYPD3, M1AP, MAFB, MAFF, MAFK, MAGEA12, MAGEA3, MAGEA6, MAGEC1, MAMDC2, MAMLD1, MAN1A1, MANEAL, MAOA, MAP10, MAP1B, MAP2, MAPK12, MAPK4, MAST4, MATN2, MBOAT1, MCOLN3, MCTP1, MCUB, MDFI, MDM2, ME1, ME3, MECOM, MED24, MEF2C, MEGF9, MEIS3, MELTF, MERTK, MESP1, MFAP2, MFAP3L, MFAP4, MFAP5, MFGE8, MFSD2A, MFSD6L, MGAT3, MGP, MIEN1, MITF, MLC1, MLKL, MLPH, MMP2, MMP7, MN1, MOB3B, MOGAT2, MPP2, MPPED2, MRAS, MRC2, MREG, MRPS28, MS4A15, MSLN, MSMB, MSRB3, MST1R, MT1E, MT1X, MTCL1, MUC13, MUC15, MUC16, MUC19, MUC2, MUC5AC, MUC5B, MUC6, MUC7, MUCL1, MX1, MX2, MXRA5, MYB, MYBL1, MYBPC1, MYCN, MYDGF, MYEOV, MYL9, MYLK, MYO7B, MYOC, N4BP2L1, NAAA, NABP1, NALF2, NAV2, NCKAP5, NCMAP, NCR3LG1, NDN, NDRG2, NEFH, NEO1, NES, NEURL1, NEUROD2, NFASC, NFATC1, NFATC4, NFIB, NFIX, NGFR, NHS, NIBAN1, NID1, NID2, NIM1K, NIPAL4, NKD1, NKX2-3, NLRC5, NMB, NMNAT3, NMU, NNMT, NNT, NOS3, NPC1L1, NPNT, NPR2, NPR3, NPTXR, NPW, NPY1R, NR1D1, NR2F2, NR4A1, NR4A2, NRCAM, NREP, NRG2, NRIP1, NRK, NRP1, NRP2, NRTN, NRXN2, NSG1, NSG2, NT5E, NTF4, NTRK2, NTRK3, NUAK1, NXPH4, OBP2B, ODC1, OGFRL1, OLFM2, OLFM4, OLFML2A, OLFML2B, OLFML3, ONECUT2, ORMDL3, OSBP2, OSMR, OSR1, OSR2, OSTM1, OTOP3, OTUD1, P2RY2, P3H2, P3H3, P4HB, PABPC1, PABPC1L, PACSIN1, PADI1, PAEP, PAG1, PAIP1, PALM, PALMD, PAQR5, PAQR8, PARM1, PAX1, PAX9, PBK, PCBP3, PCDH7, PCDHB14, PCED1B, PCSK1N, PCSK9, PDE10A, PDE1C, PDE3B, PDE4B, PDE6B, PDE9A, PDGFA, PDGFB, PDGFC, PDGFRA, PDIA2, PDK4, PDLIM3, PDLIM4, PDPN, PDZD4, PDZK1IP1, PDZRN3, PECAM1, PEG3, PELI2, PER1, PGAP3, PGAP4, PGBD5, PGCKA1, PGGHG, PHLDA1, PHLDB1, PHLDB2, PI15, PI3, PIEZO2, PIGR, PIM1, PIP, PIP5K1B, PITX2, PKDCC, PKIA, PKIB, PKP1, PLA2G4A, PLA2G4F, PLA2G7, PLAAT1, PLAAT3, PLAAT4, PLAC8, PLAG1, PLAT, PLAU, PLBD1, PLCE1, PLCH1, PLCL1, PLD1, PLEKHA4, PLEKHG1, PLEKHG2, PLEKHG4B, PLEKHH1, PLEKHH2, PLEKHO1, PLEKHO2, PLEKHS1, PLIN1, PLIN2, PLIN4, PLIN5, PLK2, PLOD1, PLPPR3, PLTP, PLXDC1, PLXDC2, PMP22, PNCK, PNLDC1, PNLIPRP3, PNMA3, PNMA5, PNMA8A, PNMT, PNPLA7, PON3, POPDC1, POSTN, PPARG, PPARGC1A, PPM1E, PPP1R14A, PPP1R15A, PPP1R1A, PPP1R1B, PPP1R3C, PPP2R2C, PPP3CA, PRDM11, PRDM8, PRELP, PREP, PREX1, PRICKLE1, PRICKLE4, PRKCA, PRKN, PROCA1, PROM1, PROM2, PROS1, PRR15, PRRT4, PRRX2, PRSS21, PRSS22, PRSS23, PSAPL1, PSCA, PSMD3, PSTPIP2, PTAFR, PTCHD1, PTGER4, PTGES, PTGS1, PTGS2, PTH2R, PTHLH, PTP4A1, PTPRD, PTPRH, PTPRN2, PTPRT, PTPRZ1, PTX3, PXDN, PYCARD, PYGO1, QPCT, QPRT, QRSL1, RAB11FIP1, RAB31, RAB38, RAB3IL1, RAET1G, RAMP1, RANBP2, RAP1GAP, RAPGEF3, RAPGEF4, RAPGEFL1, RARRES1, RARRES2, RASD1, RASD2, RASGEF1B, RASGRP1, RASGRP3, RASL11A, RASL12, RASSF10, RASSF2, RASSF4, RBCK1, RBM20, RBMS3, RBP1, RBP3, RBPMS, RCAN1, RCN3, RDH10, REEP2, RELL1, RET, RFLNA, RFLNB, RFTN1, RGCC, RGL1, RGL3, RGMA, RGS5, RHCG, RHOU, RIC3, RIMS2, RIMS4, RINL, RIPOR3, RNASE1, RNASE7, RND2, RNF125, RNF150, ROBO1, ROBO3, ROPN1B, ROR1, ROR2, RPS4Y1, RSAD2, RTN4RL1, RUNX3, RYR1, RYR2, RYR3, S100A16, S100A2, S100A4, S100A6, S100A8, S100A9, S100P, S1PR3, SAA1, SAA2, SACK1A, SALL4, SAMD4A, SAMD5, SAMD9L, SBK1, SBSPON, SCARA3, SCD5, SCEL, SCGB1D1, SCGB1D2, SCGB2A1, SCGB2A2, SCGB3A1, SCIN, SCN2A, SCN8A, SCNN1A, SCNN1B, SCNN1G, SCRG1, SCUBE3, SDC2, SDCBP2, SDF2L1, SDK1, SDK2, SDR16C5, SEC11C, SEC63, SECTM1, SELENOM, SELENOP, SEMA3B, SEMA3F, SEMA3G, SEMA5A, SEMA6A, SEMA6D, SERHL2, SERPINB11, SERPINB13, SERPINB3, SERPINB4, SERPINB7, SERPINB8, SERPINB9, SERPINE1, SERPINE2, SERPINF1, SERPING1, SERPINI1, SERTAD4, SETBP1, SFMBT2, SFRP1, SFTPA2, SGK1, SGK2, SGSM1, SH2B2, SH2D4A, SH3RF3, SH3TC2, SHC2, SHC4, SHF, SHLD1, SHOX2, SHROOM4, SIAE, SIK1, SIM2, SIRPA, SIX3, SKAP1, SLC12A2, SLC12A7, SLC13A3, SLC16A14, SLC16A3, SLC16A7, SLC17A9, SLC1A1, SLC1A3, SLC20A1, SLC22A15, SLC22A17, SLC24A3, SLC25A27, SLC26A2, SLC26A9, SLC27A2, SLC27A6, SLC28A2, SLC29A1, SLC29A4, SLC2A12, SLC34A2, SLC35F3, SLC37A2, SLC3A1, SLC40A1, SLC43A1, SLC49A3, SLC4A8, SLC51A, SLC5A1, SLC5A12, SLC5A8, SLC60A1, SLC6A14, SLC6A15, SLC6A17, SLC6A20, SLC7A11, SLC7A2, SLC7A5, SLC7A8, SLC9A2, SLCO1A2, SLFN11, SLIT1, SLIT3, SLITRK6, SLPI, SMARCA1, SMO, SMOC1, SMOC2, SMOX, SMPD3, SMYD1, SNAI2, SNCA, SNCG, SNORC, SNX10, SNX18, SNX22, SOBP, SOCS3, SOD2, SOD3, SORBS1, SORCS2, SOSTDC1, SOWAHB, SOX11, SOX15, SOX2, SOX6, SOX7, SOX8, SP6, SPAG4, SPANXB1, SPARC, SPARCL1, SPATA18, SPCS1, SPEG, SPHK1, SPIRE1, SPNS2, SPOCK1, SPOCK2, SPON2, SPRR1A, SPRR3, SPRY2, SPRY4, SPSB1, SPTBN5, SPTSSB, SPX, SRD5A3, SRMS, SRPX2, SSR4, ST3GAL5, ST6GAL1, ST6GALNAC1, ST8SIA1, STAC2, STARD3, STATH, STC1, STC2, STEAP1, STEAP4, STK31, STK39, STMN1, STMN3, STOM, STON1, STRA6, STRIP2, STUM, SULF2, SULT1E1, SULT2B1, SUSD5, SYCP2, SYNE3, SYNM, SYNPO, SYNPO2, SYP, SYT12, SYT13, SYT8, SYTL2, SYTL3, TAFA5, TAGLN, TBC1D2, TBX18, TBX3, TCAP, TCEAL3, TCF4, TCF7, TCF7L1, TCIM, TCN1, TCN2, TDP2, TDRD1, TDRD12, TDRD6, TDRP, TENM1, TENM2, TENM4, TENT5B, TENT5C, TESC, TF, TFAP2B, TFAP2C, TFAP2E, TFCP2L1, TFF1, TFF3, TFPI, TGFB1, TGFB1I1, TGFB2, TGFB3, TGFBI, TGFBR3, TGM1, TGM2, THBD, THBS1, THBS2, THEM5, THEMIS2, THRA, THRB, THSD1, THSD4, TIMP2, TLE4, TLN2, TLR2, TLX1, TM4SF18, TMC5, TMCC2, TMEM108, TMEM178B, TMEM213, TMEM238L, TMEM267, TMEM38A, TMEM45A, TMEM47, TMEM63C, TMEM86A, TMEM98, TMOD2, TMPRSS2, TMPRSS3, TMTC1, TNC, TNFAIP2, TNFAIP3, TNFRSF11B, TNFRSF18, TNFRSF19, TNFRSF1B, TNFRSF21, TNFSF15, TNFSF9, TNIK, TNNC1, TNNI2, TNNT1, TNS1, TNS4, TOR4A, TOX2, TP63, TP73, TPCN2, TPD52, TPM1, TPM2, TPPP, TPPP3, TPST2, TRAF3IP3, TRERF1, TRIB3, TRIM22, TRIM36, TRIM9, TRNP1, TRO, TRPV4, TRPV6, TSHZ2, TSPAN1, TSPAN18, TSPAN8, TSPYL5, TTC6, TTLL4, TUB, TUBA1A, TUBB, TUBB2B, TUNAR, TYRO3, UBXN10, UCHL1, UCN2, ULBP1, ULBP2, UMODL1, UNC13A, UPK3A, UPK3B, UPP1, USH1G, UST, VAMP5, VASH1, VAV1, VAX2, VCAN, VGF, VIM, VIT, VMO1, VNN1, VSIG2, VSIR, VTCN1, VWA2, VWCE, VWF, WDR86, WFDC2, WIPF1, WNK4, WNT10A, WNT11, WNT2B, WNT5A, WNT5B, XAF1, XAGE2, XYLT1, YPEL1, ZBTB10, ZBTB16, ZBTB35, ZBTB46, ZC3H12A, ZC3H12C, ZDHHC11B, ZFP36, ZFP36L1, ZFTA, ZG16B, ZMYND15, ZNF117, ZNF165, ZNF333, ZNF334, ZNF385C, ZNF467, ZNF469, ZNF484, ZNF516, ZNF521, ZNF552, ZNF662, ZNF677, ZNF704, ZNF750, ZNF83, ZNF841, ZNF844, ZNF853, ZP2, ZYG11A
Column: 13402_2022_758_MOESM5_ESM.xlsx-220817_heatmap_estimate_counts-GENE_SYMBOL
Caption: of animal species-specific mitochondrial DNA sequences [19] using the primers listed in Supplementary Table **S3**  Supplementary file5 (XLSX 913 KB)

Paper: PMC10060313 (part 2 of 2)
